Paper: PMC12481924
Gene lists read by software from the paper's tables and supplementary files (Rummagene). Names were converted to human gene symbols, whatever the organism studied; row order is not kept.

Column: main.nxml-Table_1-Family
Genes (10): ATP5PF F10 F11 F12 F2 F3 F5 F7 F8 F9

Column: mmc2.pdf-0-Unnamed_1
Genes (6): HECW2 KANK1 LAMC3 NEXMIF SLC52A2 ZMYM3
